Paper: PMC9308231
Gene lists read by software from the paper's tables and supplementary files (Rummagene). Names were converted to human gene symbols, whatever the organism studied; row order is not kept.

Column: 12915_2022_1373_MOESM2_ESM.xlsx-Supplemental_Table_S2-Unnamed_5; 12915_2022_1373_MOESM2_ESM.xlsx-Supplemental_Table_S2-Unnamed_10
Caption: was present in at least 50% of the 799 individuals and had at least **2**  Additional file 2: Table S1 - Inferred cleavage sites detected in CARTaGENE data. Table S2 - Inferred cleavage sites and mitochondrial encoded gene pairs that show significant associations in both the discovery and replication datasets. Table S3 - Significant associations in the discovery dataset between inferred cleavage rates in the mitochondrial genome and nuclear encoded gene expression. Table S4 - Significant associations in the replication dataset between inferred cleavage rates in the mitochondrial genome and nuclear encoded gene expression. Table S5 - Significant associations between inferred cleavage rates in the mitochondrial genome and nuclear encoded gene expression. Table S6 - Mediation analysis for mitochondrial RNA cleavage positions. Table S7 - Accession numbers for RNA sequencing data from shRNA gene knock (KD) down experiments in the ENCODE portal
Genes (10): MT-ND4L, MT-CYB, MT-ND6, MT-ND5, MT-ATP8, MT-ND1, MT-ATP6, MT-CO2, MT-ND4, MT-ND2

Column: 12915_2022_1373_MOESM2_ESM.xlsx-Supplemental_Table_S5-Unnamed_1
Genes (38): SPARC, GABARAP, PRKAR2B, ELOVL7, RPS19, GNAZ, MAP3K7CL, COX5B, MMD, HBA1, SEPTIN9, PTCRA, ATP5F1E, RPL36, COX7C, PGRMC1, TUBB1, ROMO1, MCRIP1, FNTA, FBXL15, MYLK, PSMA1, KMT2D, TMEM40, SCAND1, ACRBP, CAVIN2, NRGN, ZDHHC6, ESAM, PF4, RPS19BP1, COX17, ITGB5, SH3BGRL2, PPM1G, CTTN

Column: 12915_2022_1373_MOESM2_ESM.xlsx-Supplemental_Table_S6-Unnamed_1; 12915_2022_1373_MOESM2_ESM.xlsx-Supplemental_Table_S6-Unnamed_2
Genes (20): PTCRA, ACRBP, MAP3K7CL, ELOVL7, TUBB1, MYLK, SPARC, PGRMC1, GNAZ, SH3BGRL2, TMEM40, ITGB5, PRKAR2B, PF4, ESAM, FNTA, NRGN, MMD, CTTN, CAVIN2

Column: 12915_2022_1373_MOESM2_ESM.xlsx-Supplemental_Table_S6-Unnamed_7
Genes (7): MT-CYB, MT-ND1, MT-ND2, MT-ND4, MT-ATP6, MT-CO2, MT-ND5
